Paper: PMC5606889
Gene lists read by software from the paper's tables and supplementary files (Rummagene). Names were converted to human gene symbols, whatever the organism studied; row order is not kept.

Column: ECE3-7-7254-s002.xlsx-Table_S1-Gene
Caption: the largest number of long repeats (≥5 units) (CLOCK, RORB, and RORC) (see Table **S1**)  Click here for additional data file
Genes (19): CLOCK, MTNR1A, PER3, NR1D2, NR1D1, BMAL2, RXRB, CRY1, CRY2, BMAL1, RORB, RORA, CSNK1D, TIMELESS, TIPIN, PER2, PER1, RXRA, RORC
